Paper: PMC5172239
Source: Rummagene, which extracts columns of genes from supplementary tables. Genes are given as human symbols even where the study used another organism, and not in the table's order.

Column: main.nxml--Prediction
Caption: contradistinguishes with annotations of the isolates from four different areas, one sample per city (**Table 3**)  Comparison of Prediction and Annotation of SARS-CoV (Isolate BJ01)FGENESVF1F2F3F4F5F6F7F8F9F10F11F12F13F14*
Genes (10): ATP5PF F10 F11 F12 F2 F3 F5 F7 F8 F9

Column: main.nxml--Combined_result
Genes (6): BAG6 C6orf47 CLIC1 GPANK1 MSH5 PRB3
